Paper: PMC10017862
Gene lists read by software from the paper's tables and supplementary files (Rummagene). Names were converted to human gene symbols, whatever the organism studied; row order is not kept.

Column: Table_5.DOCX-0-Gene
Caption: Click here for additional data file
Genes (8): ICAM1 PLAU CEBPB AREG F3 SDC4 HSPA8 CCL2
